Paper: PMC4280065
Source: Rummagene, which extracts columns of genes from supplementary tables. Genes are given as human symbols even where the study used another organism, and not in the table's order.

Column: nihms527421.nxml--Gene
Caption: viral antigens, which by definition are not expressed by normal tissues, is displayed in **Table 1**  Healthy tissue distribution of antigens previously ranked highly by NCI as candidate ACT target antigensWT1MUC1ERBB2MAGEA3TP53CTAG1BFOLH1CEACAM5MLANAPMELPRTN3TYRBIRC5KLK3TERTEPHA2
Genes (16): FOLH1, WT1, MAGEA3, CTAG1B, BIRC5, MUC1, TERT, TYR, PRTN3, MLANA, ERBB2, KLK3, EPHA2, CEACAM5, PMEL, TP53
